Paper: PMC8023123
Source: Rummagene, which extracts columns of genes from supplementary tables. Genes are given as human symbols even where the study used another organism, and not in the table's order.

Column: ACTA-91-04.nxml--Gen
Caption: dominant, but they can also be inherited in an autosomal recessive or X-linked manner (**Table 1**)  Syndromes characterized by dementia for which the genetic basis is knownAPOEAPPC9orf72CHMP2BCSF1RDCTN1FUSGRNMAPTPRNPPSEN1PSEN2SIGMAR1SORL1SQSTM1TARDBPTREM2TYROBPUBQLN2VCP
Genes (20): APOE, APP, C9orf72, CHMP2B, CSF1R, DCTN1, FUS, GRN, MAPT, PRNP, PSEN1, PSEN2, SIGMAR1, SORL1, SQSTM1, TARDBP, TREM2, TYROBP, UBQLN2, VCP
